Source: Rummagene, which extracts columns of genes from supplementary tables. Genes are given as human symbols even where the study used another organism, and not in the table's order.

Genes (6): ALPL, COL1A1, COL1A2, DYNC2H1, FGFR3, HSPG2
Column: fgene-12-599863.nxml--Variant_Type_ACMG

Paper: PMC7987927
